Gene lists read by software from the paper's tables and supplementary files (Rummagene). Names were converted to human gene symbols, whatever the organism studied; row order is not kept.

Genes (7): AQP5 CAMP CCL5 CD3G CLIC1 FASN S100A9
Column: 1868-7083-6-12-S9.docx-3-Gene_Name
Caption: detailed analysis of gene expression and miRNA expression data please refer to Additional file **9**  Additional file 9Supplementary Results & Discussion and Methods  Click here for file

Paper: PMC4114167
